Paper: PMC11336116 (part 1 of 2)
Source: Rummagene, which extracts columns of genes from supplementary tables. Genes are given as human symbols even where the study used another organism, and not in the table's order.

Column: supplementary_f3_ddae087.xlsx-Astrocytes-Gene_Name
Genes (265): ABCG2, ABR, ACAD11, ACBD7, ACOT12, ADAMTS17, ADAMTS19, ADCY8, ADGRL1, ADGRL2, ANKS1A, APLP2, APOC2, APP, ARHGAP21, ARHGAP35, ARHGEF12, ARID1B, ATP1B1, ATP5PF, ATXN2, AUTS2, BCAN, BMP7, BMPR1A, BRWD1, BSDC1, BTAF1, BTBD9, BTRC, C12orf56, CA1, CABLES1, CACHD1, CADM1, CADM2, CALCOCO2, CASQ1, CCDC152, CCDC38, CCDC80, CCNY, CDH2, CDH23, CERS6, CHI3L1, CHIC2, CHKA, CHST11, CHST8, CHUK, CIMIP6, CLIC2, CLYBL, CNTN6, CPEB3, CPEB4, CPSF6, CRYM, CYBB, CYLD, DACH1, DAPK1, DDX5, DGKD, DIP2C, DISP1, DLG4, DPP10, DPYSL2, ECH1, ELP4, EML5, EOGT, EPC1, ETV5, EVI2A, FAM133B, FAM13B, FGF7, FILIP1L, FOXN3, FOXP1, GAB1, GATM, GFAP, GGCX, GIGYF2, GLG1, GLI3, GLS, GNAO1, GPC6, GRIK1, GRK3, GRPEL2, GUF1, H2AC20, H2AZ2, HERC2, HIF3A, HK1, HNRNPA2B1, HSD11B1, ID2, IGF1R, JAG1, KANSL1L, KCNIP1, KDM6A, KLF12, KLHDC10, KLHDC2, L3HYPDH, LGR4, LONRF1, LRIG3, LRRC49, LRRTM3, LSAMP, LSM14A, LUC7L, LUC7L3, MAP3K7, MAP7, MARCHF6, MARCKS, MAX, MEIKIN, MEIS2, MIER1, MLLT10, MLLT3, MN1, MRPS6, MSI2, MT-ND1, MT-ND2, MT-ND5, MTMR1, N4BP2L1, NAA16, NEDD4L, NEGR1, NEMF, NFIB, NKAIN3, NME9, NOVA1, NRG3, NRP2, NTRK3, NXN, OCIAD1, OGT, OLFM3, OSBPL10, OTUD6B, PBX1, PBX3, PCBP2, PCDH10, PCDHGC3, PDE4D, PDE5A, PDZD8, PEX7, PHGDH, PKD1L3, PLA2G12A, PLCG2, PLEKHA7, PLEKHM3, PLXNC1, PPFIA2, PPM1E, PPP1R3C, PPP2R2B, PPP2R5A, PRDM16, PRKD1, PRP4K, PRXL2C, PTMS, PURA, PURG, PUS7, RAB3B, RAD21L1, RALGAPA1, RALGAPB, RAP1B, RAPH1, RASGRP1, RBFOX2, RBM25, RBM39, RERE, RGMA, RHBDD3, RNF180, RORA, RORB, RPS8, RTN4, RUFY3, S1PR1, SAMTOR, SFPQ, SHISA6, SLC1A2, SLC1A3, SLC20A2, SLC22A23, SLC24A5, SLC25A48, SLC39A10, SLIRP, SMARCD1, SMG1, SMO, SNF8, SNX25, SNX29, SORBS1, SOX5, SREK1, SRGAP3, SRSF7, SSBP2, SSBP3, SSBP4, STK10, STXBP6, SYN3, SYTL3, TAF15, TBC1D10A, TCF4, TENM1, TENT4B, TF, TFCP2, THOC7, TMC7, TMEM178B, TNRC18, TOP6BL, TOX3, TRIM2, TRPS1, TTC28, TTC3, TXN, UBR1, UBR5, UCHL1, UPP2, VIT, WNK1, ZEB2, ZMIZ1, ZMYM2, ZNF521, ZNF654

Column: supplementary_f3_ddae087.xlsx-D1_MSN-Gene_Name
Genes (1910): AAMDC, ABCA13, ABCB1, ABCB10, ABCC8, ABCE1, ABCF1, ABCG2, ABHD12, ABHD12B, ACAA1, ACAD11, ACADSB, ACBD3, ACIN1, ACOT12, ACSL3, ACSL4, ACSM3, ACSS3, ACTA2, ACTL6B, ACTN2, ACVR1, ACVR2A, ADAMTS18, ADARB1, ADARB2, ADCK5, ADCY10, ADCY8, ADGB, ADGRB1, ADGRB3, ADGRL3, ADH4, ADHFE1, ADRA1D, ADRM1, AFMID, AGA, AGAP2, AGBL3, AGFG2, AGPAT3, AGR2, AGTPBP1, AHCYL1, AHDC1, AIF1, AK5, AKAP6, AKIRIN1, ALAD, ALCAM, ALDOA, ALG9, ALKBH7, AMBN, AMBRA1, AMMECR1, AMOTL1, ANAPC2, ANAPC7, ANGPT2, ANGPTL1, ANGPTL2, ANK2, ANK3, ANKEF1, ANKRA2, ANKRD1, ANKRD10, ANKRD17, ANKRD54, ANKS1A, ANO10, ANO3, ANOS1, ANTKMT, ANXA13, ANXA6, ANXA7, AP2A2, AP3S2, AP4S1, APBB2, APBB3, APIP, APOD, APOO, APP, APPL1, AQP11, ARAF, ARFGEF3, ARG2, ARHGAP39, ARHGAP5, ARHGAP6, ARHGEF17, ARHGEF2, ARHGEF26, ARID1B, ARL14EP, ARL6IP5, ARPC3, ARPC5, ARPC5L, ARPP21, ASB17, ASZ1, ATF1, ATG14, ATG9A, ATOSA, ATP13A4, ATP1A3, ATP2B2, ATP2B4, ATP2C1, ATP2C2, ATP5F1A, ATP5F1C, ATP5IF1, ATP5MC2, ATP5MC3, ATP5ME, ATP5PD, ATP5PF, ATP5PO, ATP6V0A1, ATP6V0E1, ATP6V1C2, ATP8A1, ATP8B4, ATXN7L3B, AZIN1, B4GALT4, BABAM1, BAHCC1, BAIAP2, BAIAP3, BBOF1, BBS1, BCAT1, BCL11A, BCL2L1, BCL7C, BCR, BEAN1, BECN1, BICD1, BIN1, BLM, BLOC1S6, BLTP2, BLTP3B, BMS1, BORCS5, BPNT1, BRD8, BRDT, BRIX1, BSN, BTAF1, BTBD9, BTF3L4, C11orf58, C12orf56, C12orf57, C14orf132, C18orf32, C19orf12, C1orf35, C1orf52, C2CD5, C3orf38, C4orf17, C4orf33, C5orf15, C5orf63, C6orf89, CA1, CA10, CACNA1A, CACNA2D1, CACNB1, CACNB2, CACNB3, CACNG3, CACYBP, CADM1, CALD1, CALM2, CALR, CAMK1D, CAMK2B, CAMK2D, CAMK4, CAMKK2, CAMLG, CARD19, CASK, CASQ1, CATSPERB, CBLL1, CBR4, CBX1, CBX3, CBX5, CCDC112, CCDC12, CCDC127, CCDC175, CCDC192, CCDC38, CCDC43, CCDC57, CCDC59, CCDC61, CCDC85A, CCDC90B, CCND2, CCNI, CCNI2, CCNT1, CCS, CCSAP, CCSER1, CCT6A, CD163, CD302, CD40LG, CDC23, CDC50A, CDC7, CDH10, CDH13, CDH2, CDH22, CDH5, CDH6, CDH8, CDIP1, CDK10, CDK20, CDS1, CEBPZ, CEP112, CEP44, CEP57, CEP57L1, CEP83, CERS4, CERS6, CETN3, CFAP61, CFAP69, CFAP74, CFAP91, CFAP95, CFAP97, CGRRF1, CHCHD1, CHCHD5, CHD4, CHD7, CHDH, CHFR, CHGA, CHGB, CHI3L1, CHKA, CHMP2B, CHRNB2, CHST9, CHURC1, CIART, CIBAR1, CIMIP2A, CINP, CIPC, CISD2, CKB, CLASP1, CLASP2, CLCN2, CLDND1, CLIP4, CLK1, CLMN, CLSTN2, CLXN, CMC1, CMC2, CMPK1, CNIH1, CNKSR2, CNNM1, CNOT1, CNPY2, CNTN1, CNTN3, CNTN4, CNTNAP4, CNTRL, COA5, COCH, COG5, COG6, COL13A1, COL14A1, COL4A6, COL6A6, COPG2, COPS3, COPZ1, CORO7, COX20, COX4I1, COX5A, COX7A2L, COXFA4, CP, CPEB2, CPEB4, CPNE1, CPNE5, CPNE9, CPSF1, CPSF3, CPT1C, CREB1, CREBL2, CREBRF, CREBZF, CRISPLD2, CRLF3, CROCC, CRTC3, CRY2, CRYBG1, CRYBG3, CSMD1, CSMD2, CSMD3, CSPP1, CSRNP3, CTC1, CTNNA1, CTNNA2, CTNNA3, CTPS1, CTPS2, CTSV, CTTNBP2, CUBN, CUL9, CWC15, CXXC4, CYB561D1, CYB5A, CYCS, CYFIP1, CYP2E1, CYP46A1, CYP51A1, CYRIA, DAAM1, DAAM2, DAB1, DAB2IP, DBI, DBNL, DCAF6, DCBLD1, DCBLD2, DCC, DCHS1, DCP1A, DCTN1, DCTN2, DDB2, DDHD2, DDRGK1, DDX1, DDX18, DDX24, DDX31, DDX5, DDX50, DDX52, DDX55, DEAF1, DEK, DENND10, DENND11, DENND1B, DGKG, DGKZ, DHCR24, DHFR, DHODH, DHX29, DHX30, DHX37, DIABLO, DIAPH2, DIAPH3, DIMT1, DIP2C, DIS3, DIS3L2, DLC1, DLGAP3, DLGAP4, DLST, DMAC2, DMAP1, DNAH3, DNAH6, DNAI7, DNAJA2, DNAJA3, DNAJB12, DNAJC1, DNAJC10, DNAJC18, DNAJC19, DNAJC2, DNAJC21, DNAJC3, DNM1, DNMT3A, DOCK4, DOP1A, DPCD, DPH7, DPM1, DPM3, DPP10, DPP7, DPY19L3, DPYD, DPYSL2, DPYSL5, DRG1, DSG2, DSTN, DTNA, DTWD1, DTWD2, DUSP12, DUSP19, DUSP22, DYNC1H1, DYNLL2, DYNLRB1, DYNLT2, DYSF, E2F7, EBF1, EBNA1BP2, ECE1, ECT2L, EDEM1, EDF1, EDRF1, EEF1AKMT1, EEF1AKMT2, EEF2, EEIG2, EFCAB10, EFCAB5, EFR3B, EGFR, EHBP1, EHMT1, EIF1, EIF1B, EIF2A, EIF2B4, EIF2D, EIF2S1, EIF4G2, EIF5, EIF5A, EIF5B, EIPR1, ELK3, ELL, ELMOD2, ELOB, ELOVL4, ELP4, EMC3, EMC4, EMP3, ENAM, ENKUR, ENO4, ENPEP, ENPP2, ENTPD6, ENTREP1, EPHA4, EPHA6, EPHB1, EPM2AIP1, EPSTI1, EPYC, ERBIN, ERCC1, ERLEC1, ETV3, EVI2A, EXOC1, EXOC4, EXOC6, EXOC6B, EXOC8, EXOSC8, EYA3, EYA4, FAABTP, FAAH, FAAP20, FABP3, FAIM2, FAM117A, FAM117B, FAM120B, FAM149B1, FAM162A, FAM177A1, FAM193B, FAM20C, FAM216A, FAM3C, FANCL, FARP1, FARSB, FAT2, FAU, FBF1, FBXL12, FBXL13, FBXL20, FBXL5, FBXO11, FBXO15, FBXO32, FBXO33, FBXO36, FBXO4, FBXO42, FBXO44, FBXW4, FCF1, FCHSD2, FDFT1, FDX1, FGF12, FGF2, FHIP1B, FIBP, FIGN, FILIP1, FILIP1L, FIS1, FKBP15, FLT1, FMC1, FMNL1, FNBP1, FNBP1L, FOXP2, FOXRED1, FREM2, FRMD4A, FRMPD4, FSD1L, FSHR, FSTL4, FTH1, FUBP3, FZD5, GABARAPL1, GABPB1, GABRA1, GABRA2, GABRB1, GABRB2, GABRG1, GALC, GALNT1, GALNT16, GAPDHS, GAPVD1, GATB, GATM, GCAT, GCLM, GCN1, GDE1, GDPD5, GFER, GFPT2, GFRAL, GGCX, GGH, GHITM, GIMD1, GIT2, GLG1, GLIS1, GLIS3, GLOD4, GLS, GLS2, GLT8D1, GLUD1, GLYR1, GMPPA, GMPR, GNA11, GNAT2, GNB4, GNB5, GNE, GNG10, GNG12, GNG2, GNG7, GOLGA5, GOLGA7, GORAB, GOT2, GP1BB, GPCPD1, GPKOW, GPM6A, GPR137C, GPR155, GPR161, GPR87, GPT2, GPX4, GRAMD2B, GRIA2, GRIA4, GRID2, GRIK2, GRIK3, GRIN2D, GRK3, GRK4, GRK5, GRM4, GRPEL2, GSAP, GSDME, GSK3B, GSPT1, GSTCD, GSTO2, GTF2H5, GTF2IRD1, GUF1, GUK1, H2AZ1, H2AZ2, HACD2, HAT1, HAVCR2, HCN1, HDGFL2, HDHD5, HECTD2, HELZ, HERC4, HERC5, HEXA, HGSNAT, HIGD1C, HINT2, HIPK4, HIVEP3, HM13, HMGCR, HMGCS1, HMGXB3, HNRNPA2B1, HNRNPA3, HNRNPDL, HNRNPH1, HNRNPK, HNRNPUL1, HNRNPUL2, HPF1, HPS3, HPSE2, HPX, HS1BP3, HS3ST5, HS6ST3, HSD11B1, HSPA14, HSPA5, HSPA8, HSPH1, HTATIP2, HTR2A, HTR2B, HTR6, HVCN1, HYAL4, HYLS1, ICA1, ICA1L, ICAM5, ICE1, ICE2, IDH1, IDH2, IDH3A, IDH3G, IDI1, IDUA, IFFO1, IFIT5, IFT122, IFT25, IFT38, IFT43, IGF2BP3, IGIP, IGSF21, IGSF6, IGSF8, IGSF9B, IKBKB, IL13RA2, IL1RAPL1, ILDR2, ILKAP, INPP1, INPP5D, INSYN1, INTU, IPO9, IPPK, IQCB1, IQGAP2, IQSEC3, IRS1, ISM1, ITCH, ITGA2, ITGA6, ITGAV, ITGB1, ITGB8, ITIH2, ITM2C, ITPA, ITPKA, ITPKB, ITSN2, IZUMO4, JAG2, JAKMIP3, JPT1, KALRN, KANSL1L, KAT6B, KATNA1, KATNAL1, KATNAL2, KBTBD12, KCNA1, KCNG2, KCNH4, KCNH5, KCNH7, KCNIP1, KCNIP2, KCNIP4, KCNJ2, KCNJ9, KCNN2, KCNQ3, KCTD1, KCTD12, KCTD13, KCTD16, KCTD20, KCTD8, KDM4C, KDM6A, KHDC4, KHDRBS2, KHSRP, KIAA0232, KIAA0513, KIAA1191, KIAA1328, KIAA2012, KIF13A, KIF1A, KIF9, KIFAP3, KLF12, KLF7, KLF9, KLHDC3, KLHL11, KLHL18, KLHL24, KLHL32, KLHL42, KMT2A, KPNB1, KRIT1, L3HYPDH, LAMA2, LAMTOR4, LARP6, LAS1L, LCOR, LCORL, LDHD, LDLR, LDLRAD4, LEO1, LHFPL3, LIMA1, LIMD1, LIMK2, LIN7A, LIN7C, LIPA, LLPH, LMBRD2, LMF1, LOXHD1, LPCAT4, LPIN1, LPIN2, LPP, LRBA, LRP1, LRP1B, LRP3, LRPAP1, LRRC39, LRRC57, LRRC7, LRRC9, LRRFIP2, LRRTM2, LRRTM3, LSG1, LSM14A, LSM5, LSS, LTV1, LUC7L, LUC7L3, LUZP2, LYPLAL1, LZIC, MACROH2A1, MAGI2, MALT1, MAMDC2, MAN1C1, MAN2A1, MAN2A2, MAP1B, MAP1LC3B, MAP2, MAP2K1, MAP2K6, MAP3K14, MAP3K21, MAP3K4, MAPK1, MAPK10, MAPK11, MAPK4, MAPK8IP1, MARCKS, MARK1, MASP2, MAST1, MAST3, MAST4, MAT2A, MAT2B, MATCAP2, MATR3, MAX, MB21D2, MBD5, MBNL1, MBOAT7, MCCC1, MCEE, MCL1, MCM3AP, MCM8, MCOLN1, MCRS1, MCTP2, MCTS1, MDGA2, ME2, ME3, MEAF6, MECP2, MED12L, MED13L, MED15, MED26, MED8, MEF2C, MEGF11, MEGF8, MEIS2, MESD, METAP1, METTL21A, METTL23, METTL6, MGAT5B, MICAL2, MICAL3, MIF, MIIP, MINPP1, MIPEP, MLF1, MMADHC, MMP17, MMP28, MN1, MOCS2, MOG, MOK, MORF4L1, MOXD1, MPHOSPH6, MRM1, MRM3, MROH2A, MRPL19, MRPL20, MRPL34, MRPL39, MRPL41, MRPL47, MRPL58, MRPL9, MRPS16, MRPS22, MRPS23, MRPS26, MRPS30, MRPS6, MRS2, MS4A5, MSANTD4, MSH6, MSMO1, MT-ND1, MT-ND6, MT3, MTCH1, MTCL1, MTCL3, MTFR1, MTHFD1, MTHFR, MTMR1, MTMR14, MTMR6, MTOR, MTPN, MUC15, MUL1, MX2, MYBPC1, MYH9, MYO1B, MYO3B, MYO9B, MYOM2, MYT1L, MZF1, MZT2B, NAA16, NAA20, NAALAD2, NAALADL2, NADK, NALF1, NAPA, NAPB, NAPG, NARS1, NAV3, NAXD, NBDY, NBEA, NBR1, NCAM1, NCAM2, NCDN, NDUFA10, NDUFA11, NDUFA12, NDUFA13, NDUFA2, NDUFA6, NDUFA7, NDUFA9, NDUFAB1, NDUFB10, NDUFB2, NDUFB4, NDUFB7, NDUFB8, NDUFB9, NDUFS6, NDUFS7, NDUFS8, NDUFV3, NEBL, NEDD4L, NEFL, NEFM, NEGR1, NEK10, NELL1, NELL2, NETO2, NEURL1B, NFE2L3, NFU1, NFX1, NFYB, NGEF, NIPA2, NLGN1, NMD3, NME4, NMT1, NOC2L, NOD1, NOL4, NONO, NOP58, NOX4, NPAS3, NPAT, NPL, NPLOC4, NPNT, NR1H3, NRCAM, NRDC, NREP, NRG3, NRGN, NRIP3, NRXN1, NRXN3, NSMCE1, NSUN2, NSUN6, NT5DC1, NTHL1, NUDC, NUDCD1, NUDCD3, NUDT19, NUDT5, NUMBL, NUP50, NUP58, NUP88, NUP93, OBSL1, OGA, OGFOD1, OLFM4, OMG, OPALIN, OPCML, OPHN1, OPRM1, OSBP2, OSBPL10, OSBPL1A, OSGEP, OXA1L, OXNAD1, P2RX4, P4HA1, P4HA3, P4HTM, PABPC1, PACS2, PACSIN1, PAEP, PAK1IP1, PANK2, PANK3, PANX1, PARD3, PARD3B, PARK7, PARL, PARP8, PATJ, PAXBP1, PBX1, PCDH17, PCDH19, PCDH9, PCDHAC2, PCMTD1, PCNX1, PCNX4, PCP4, PCSK5, PCYOX1, PDCD11, PDCD6IP, PDE1A, PDE1B, PDE1C, PDE4D, PDE5A, PDIA3, PDLIM5, PDLIM7, PDS5A, PDZD8, PDZK1, PEF1, PFDN1, PFDN2, PFDN5, PFDN6, PFKFB3, PFKM, PFN2, PGAM2, PGAP1, PGD, PGLS, PGM3, PGS1, PHC2, PHEX, PHF14, PHF2, PHF21A, PHIP, PHKA1, PHKA2, PHLDB1, PHLPP2, PHYHIP, PI4K2A, PICALM, PIERCE1, PIERCE2, PIGF, PIGG, PIGK, PIGV, PIK3C2A, PIK3R4, PIKFYVE, PIN1, PIP4P2, PIP5K1A, PITPNC1, PKD1L3, PKD2L2, PKM, PLA2G12A, PLCG2, PLCL2, PLEKHA5, PLEKHB1, PLK2, PLP1, PLPP4, PLS1, PLXNA4, PLXND1, PMS2, PNISR, PNPLA8, PNPT1, PODXL2, POFUT3, POLA1, POLDIP2, POLG, POLH, POLR1C, POLR2H, POLR2K, POLR2L, POLR3F, POLR3K, POP4, POU2F1, POU6F2, PPARA, PPARGC1A, PPFIA1, PPFIA2, PPFIBP1, PPIE, PPIH, PPM1G, PPP1R13B, PPP1R13L, PPP1R1A, PPP1R1B, PPP1R36, PPP1R3E, PPP2R3A, PPP2R5E, PPP4R2, PPP4R4, PPP6C, PPT1, PPWD1, PRAF2, PREX2, PRIMPOL, PRKAG1, PRKAG2, PRKCH, PRKCQ, PRKCZ, PRKG1, PRKN, PRMT3, PRMT5, PRP4K, PRPF3, PRPF39, PRPF8, PRPS2, PRR14, PRR14L, PSD, PSMA1, PSMA5, PSMA8, PSMB5, PSMC2, PSMC3, PSMC6, PSMD11, PSMD12, PSMD5, PSMG3, PSMG4, PTBP2, PTCHD4, PTDSS2, PTGER4, PTK7, PTMA, PTPA, PTPDC1, PTPN11, PTPN12, PTPN20, PTPN5, PTPRK, PTPRS, PTPRZ1, PTS, PUM3, PWWP3A, PYGL, PYROXD1, QDPR, QPCT, R3HDM1, RAB2A, RAB4B, RAB5IF, RAB6B, RAB7A, RABAC1, RABEPK, RABGGTB, RAD21L1, RAD23A, RAI14, RALYL, RAN, RANBP2, RANBP3, RAP1GAP, RAP1GDS1, RAPGEF4, RAPGEF5, RAPH1, RARS2, RASD2, RASGEF1B, RASGRF2, RASGRP1, RASGRP2, RASSF1, RASSF3, RBAK, RBBP7, RBFOX2, RBM14, RBM18, RBM23, RBM39, RBM4, RBM42, RBM8A, RBX1, RC3H2, RCBTB2, RCC2, RCOR3, RELCH, REST, REX1BD, REXO5, RFC4, RFT1, RFX1, RFX3, RFX4, RFXAP, RGMA, RGS13, RGS14, RGS2, RGS7, RGS9, RGSL1, RHBDD2, RHBDD3, RHOBTB2, RIC1, RIC3, RIMKLA, RIMS2, RIMS3, RING1, RINT1, RIOK2, RIPK2, RIPOR2, RIT1, RITA1, RNASEH1, RNF103, RNF157, RNF166, RNF168, RNF175, RNF181, RNF20, RNF4, RNF7, RNFT1, RNH1, RNPEP, RO60, ROBO1, ROCK2, ROGDI, RP9, RPH3A, RPL10, RPL10A, RPL11, RPL14, RPL18, RPL19, RPL22, RPL26, RPL27A, RPL28, RPL29, RPL3, RPL31, RPL32, RPL35, RPL36, RPL36AL, RPL37, RPL37A, RPL8, RPL9, RPLP0, RPLP1, RPS11, RPS12, RPS18, RPS19, RPS20, RPS21, RPS23, RPS27A, RPS5, RPS6, RPS6KA2, RPS6KA3, RPS6KC1, RPS8, RPS9, RPSA, RRH, RRP15, RSPO4, RSRC2, RSRP1, RTRAF, RTTN, RUNDC1, RUNDC3B, RUNX1T1, RUNX2, RUSC1, RXRG, RYR1, RYR2, SAE1, SAFB, SAMM50, SAMTOR, SAP130, SAR1A, SASH1, SAT1, SAXO6, SCARA5, SCARB1, SCN2B, SCN4B, SCOC, SCRN1, SCUBE2, SCUBE3, SDCBP, SDHC, SEC11A, SEC14L2, SEC14L5, SEC23B, SEC24D, SELENOI, SELENOO, SELENOT, SELENOW, SENP6, SEPHS1, SEPTIN10, SEPTIN9, SERAC1, SERINC3, SETDB1, SEZ6L2, SF3A3, SF3B4, SFTPA1, SGF29, SGIP1, SGMS1, SGTB, SH3PXD2A, SH3RF2, SH3YL1, SHANK2, SHISA6, SHISA7, SHISAL2B, SHOC1, SIGMAR1, SIRAL1, SIRT1, SLC10A1, SLC11A2, SLC12A6, SLC15A4, SLC16A4, SLC20A2, SLC22A15, SLC24A5, SLC25A10, SLC25A28, SLC25A3, SLC25A36, SLC25A37, SLC25A4, SLC26A11, SLC27A6, SLC2A12, SLC2A13, SLC2A5, SLC30A10, SLC30A7, SLC35A1, SLC35A3, SLC35B4, SLC35D1, SLC36A1, SLC37A1, SLC39A11, SLC3A1, SLC41A2, SLC45A1, SLC4A1AP, SLC4A4, SLC4A5, SLC4A7, SLC4A8, SLC51A, SLC5A12, SLC6A15, SLC6A6, SLC7A14, SLC7A6OS, SLC7A8, SLC8A1, SLC9A9, SLF1, SLIRP, SLIT1, SLIT2, SLITRK4, SMARCD1, SMC3, SMIM26, SNCA, SNED1, SNF8, SNRNP200, SNRNP25, SNRNP27, SNRNP48, SNRNP70, SNRPC, SNRPG, SNTG2, SNW1, SNX19, SNX30, SNX5, SNX6, SOCS7, SON, SORBS1, SORCS2, SOX4, SPAM1, SPATA21, SPATA2L, SPCS1, SPG11, SPOCK1, SPOCK2, SPOPL, SPRING1, SPRTN, SPSB3, SPTLC3, SQLE, SQOR, SRCAP, SRCIN1, SREBF2, SRGAP3, SRP68, SRP9, SRPRA, SRRM2, SRRT, SRSF11, SRSF2, SSBP1, SSBP2, SST, SSX2IP, ST6GALNAC2, ST6GALNAC5, ST8SIA3, ST8SIA4, STAM, STAMBPL1, STAP1, STARD10, STARD6, STEAP2, STK10, STK17A, STK31, STK38L, STK4, STMND1, STRBP, STX19, STX1B, STX3, SUB1, SUCLG2, SUGP1, SUGP2, SULT6B1, SUN2, SUPT6H, SUSD4, SUV39H2, SV2B, SYAP1, SYF2, SYN3, SYNGAP1, SYNPO2, SYNPR, SYNRG, SYT10, SYT11, SYT6, SYT7, SYTL5, SZT2, TAB3, TAC1, TADA1, TAF10, TAF6, TAFA2, TALDO1, TAMALIN, TARBP1, TARBP2, TARS1, TAX1BP1, TBC1D20, TBC1D22A, TBC1D30, TBL1XR1, TBP, TCERG1L, TCFL5, TDP1, TDRD12, TEF, TENM2, TENM3, TENT4B, TESC, TET2, TEX11, TF, TFAM, TFB1M, TFB2M, TFIP11, THAP5, THAP9, THEM4, THG1L, THOC7, THSD4, THSD8, THUMPD1, TIMM10, TIMM21, TIMM8B, TIMM9, TIPIN, TK2, TKT, TLL1, TM7SF2, TM7SF3, TM9SF3, TMA7, TMC2, TMCO4, TMED5, TMED9, TMEFF2, TMEM106C, TMEM120A, TMEM130, TMEM14C, TMEM163, TMEM165, TMEM17, TMEM170B, TMEM175, TMEM192, TMEM201, TMEM213, TMEM218, TMEM220, TMEM222, TMEM230, TMEM25, TMEM256, TMEM38B, TMEM41A, TMEM41B, TMEM54, TMF1, TMT1A, TMX2, TMX4, TNNI3, TNRC6A, TOM1L2, TOMM6, TOMM70, TOX4, TPD52L1, TPT1, TRA2B, TRAF3, TRAF3IP3, TRAFD1, TRAP1, TRAPPC11, TRAPPC3, TRAPPC3L, TRAPPC4, TRAPPC9, TRIM2, TRIM25, TRIM4, TRIM45, TRIM46, TRIP11, TRIR, TRMT61B, TRNAU1AP, TRNT1, TRPC1, TRPS1, TRPV6, TSC2, TSEN2, TSLIG2, TSLIG3A, TSPAN13, TSPAN31, TSPEAR, TSPOAP1, TSR1, TSTD2, TTC14, TTC39C, TTC7A, TTF2, TTL, TUBA1A, TUBB3, TUBB4A, TUBGCP2, TUBGCP4, TXN, TXN2, TXNDC15, TYRO3, U2AF1, U2AF2, UBA1, UBA52, UBAP2L, UBB, UBE2H, UBE2QL1, UBE3D, UBL7, UBLCP1, UBR5, UBXN2B, UBXN8, UCKL1, UFL1, UGGT2, UNC50, UPP2, UQCC2, UQCRB, UQCRC2, UQCRFS1, UQCRH, UQCRQ, USH1C, USP1, USP10, USP16, USP28, USP38, USP4, USP49, USP8, USP9X, UTP3, UTRN, UVSSA, VAMP1, VAMP2, VCPKMT, VDAC1, VDAC2, VEZF1, VEZT, VOPP1, VPS25, VPS26C, VSIG8, VSNL1, VSTM2L, VTA1, VTI1B, WASF1, WASHC3, WASHC4, WBP4, WDPCP, WDR31, WDR35, WDR41, WDR46, WDR64, WDR83OS, WDSUB1, WEE2, WHR1, WIF1, WIPF3, WNT2, WSCD2, WTIP, XPOT, XRCC1, YARS1, YEATS2, YIPF1, YWHAH, ZBTB14, ZBTB20, ZBTB25, ZBTB7A, ZC3H13, ZC3H15, ZC3H8, ZDBF2, ZDHHC17, ZEB1, ZFHX4, ZFP91, ZFYVE27, ZKSCAN1, ZMAT2, ZMAT4, ZNF106, ZNF112, ZNF140, ZNF169, ZNF205, ZNF235, ZNF24, ZNF318, ZNF365, ZNF408, ZNF410, ZNF462, ZNF507, ZNF576, ZNF652, ZNF692, ZNF740, ZNF787, ZNF804A, ZNF827, ZNF862, ZNHIT3, ZNRD2, ZSCAN16, ZSCAN25, ZSWIM7, ZSWIM8, ZYG11B

Column: supplementary_f3_ddae087.xlsx-Eccentric_MSN-Gene_Name
Genes (33): ANOS1, BLZF1, CA1, CASQ1, CLDND1, COPG2, CTNNA3, FILIP1L, FTH1, GP1BB, IFT122, JAG2, KANSL1L, KCNK12, MAMDC2, NMD3, NRXN1, NUB1, NUMBL, OSBPL10, PPP2R3A, PREX2, RHBDD3, RPL31, RPS27A, SLIT1, TCTN3, THOC7, TMCO4, TMEM175, UBA52, UBE2U, ZGRF1

Column: supplementary_f3_ddae087.xlsx-Microglia-Gene_Name
Genes (181): ACAD11, ACVR1, ADK, AIG1, ANKRD50, ANO6, APOD, APOE, ARHGAP12, ARHGAP17, ARHGAP24, ARHGAP6, ARID2, ATF6, ATP8A2, B4GALT6, BRWD1, BTBD10, CACNB4, CACUL1, CARD9, CARMIL1, CASQ1, CCNJL, CD302, CDH23, CDK19, CEPT1, CHN1, CLIC5, CNTRL, CPSF6, CTTNBP2, CYLD, CYSTM1, DCAF5, DIAPH2, DPYD, EIF4G3, ELF1, EPSTI1, ESCO1, FER, FNBP4, FOXO3, FTH1, FYB1, GGCX, GPR137B, GRB2, H2AC20, HERC4, HNRNPA2B1, HNRNPLL, HSP90AB1, IFI6, IL13RA1, ITM2B, ITSN2, KAZN, KDM6A, KIF2A, KIF9, KLHL6, LCORL, LCP2, LRMDA, LRRTM3, LTC4S, MACF1, MAF, MAP3K5, MAP4K3, MAPK10, MARCKS, MED12L, MED13, MEF2A, MEF2C, MEGF10, MGAT5, MRC2, MRPS6, MRTFB, MS4A5, MSRB3, MT-ND1, MT-ND2, MTFR1, N4BP1, NAV3, NCK1, NCKAP1L, NKAIN2, NLGN1, NOTCH2, NRG4, NRP2, NSG2, NSUN6, NUP58, OPRM1, OSBPL10, PALD1, PBX1, PCM1, PDCD4, PHF20L1, PHIP, PIK3C2A, PIP4K2A, PKD2L2, PPFIA1, PPIP5K2, PPM1E, PPP2R3A, PPP3CA, PREX2, PRKCB, PRMT8, RAB32, RAB38, RALGPS1, RAP1GDS1, RAPGEF4, RELCH, RETREG1, RHBDD3, RHOA, RNF149, RNF157, ROR1, RPS8, RUBCNL, RUNX2, SAMSN1, SEMA4D, SESN3, SLC1A3, SLC9A9, SLCO3A1, SLIT3, SMARCA1, SNF8, SNX2, SORCS2, SRRM2, STRN3, STX7, TAFA5, TANGO6, TBC1D12, TCF12, TFEC, TG, THOC7, TLE4, TLN2, TMCC3, TMEM117, TMEM131, TMX4, TNS3, TOP2B, TRAF3, TRIM44, TRPM3, TUT7, TXN, UBR1, UGCG, USP15, USP8, VSIG4, WNK1, XKR4, ZC3H12C, ZFAND4, ZFHX3, ZFP36L2, ZNF654

Column: supplementary_f3_ddae087.xlsx-Neuroblasts-Gene_Name
Genes (42): ABCD3, ANTXR1, AOPEP, ATP13A3, ATP8A1, CNOT2, COG6, CSNK2A1, DAAM1, DENND4A, FBXO11, FNBP1, GPR137C, HECW1, HNRNPA1, IFT56, KHDRBS1, KMT5B, LRCH3, LUC7L, MARCKS, MBNL1, MIF, MKLN1, MT-ND3, NRXN2, NYAP2, OSBPL10, PKD2L2, PPP2R3A, PREX2, SORBS1, SORBS2, SRGAP3, STXBP5L, TMEM108, TNRC6A, TRA2B, TRPC1, TRPS1, WASF1, ZNF148
